Gene lists read by software from the paper's tables and supplementary files (Rummagene). Names were converted to human gene symbols, whatever the organism studied; row order is not kept.

Genes (2064): COXFA4L3 CASR CRLF1 STBD1 KCNK9 CCDC170 LONRF3 RGS7BP CLIC6 PSTPIP2 GUCY1A1 KCNC2 PTGDR CTSH NMNAT2 HEY2 ARL4C MAL WRAP73 CRISPLD2 GPR158 NELL1 GPR83 TMEFF2 DUSP6 SCNN1B ST3GAL6 CBR3 NCAM1 LRRC3B CPNE7 EBF1 NDRG1 CRHR1 RAB29 WNT2B TLE2 ALDH1A2 STX11 C2CD2L THPO ADAMTS7 RASSF1 PRSS36 USP2 IRF4 HCK SIM2 PAX6 PTGFR PCED1A TBX3 FGF18 FOXB2 SNAI1 NRN1 KCNIP2 AFAP1L2 JUN NPTX2 SUSD3 ADAMTS8 LTK CYP1B1 EIF5A2 FREM2 ADCYAP1R1 SLC13A5 STC2 DOCK3 KCND2 UNC5B RGS20 GABRA4 PRKAG2 B4GALNT1 RAET1G CXCL14 GALR1 FOXG1 ADRB3 NEUROG3 EFHD1 RPRML GHR KCNC3 RHCG SEZ6L ASIC2 NTRK3 HOXB8 HBM KCNH3 MICAL2 HMX2 E2F2 BLVRB FGF11 KCNH1 TGFBI SLIT2 PDX1 ATP6V1C2 HOXB13 LRRTM1 CA7 PLEKHH2 HOXD3 NTSR1 IRS4 GPRC5C DPYSL4 UNC80 BTG2 PODXL2 PTPRR CRIP2 PDLIM4 MCOLN3 HJV PITPNM3 KAZALD1 PACC1 COL15A1 HOXC12 MMP17 BMAL1 IL15RA OPCML RSRC1 MECOM VLDLR ANKRD35 ICAM1 FOS EGR3 GMPR SLC5A8 ZNF512 FEZF2 GDF7 MAB21L1 RHOBTB1 PTF1A VENTX COBLL1 RIPK3 NPY2R BOLL LYPD1 CARTPT CD8A NPTX1 ARHGEF17 BAHD1 ZNF467 DHH DPYS ASTN1 KCNMA1 ADRA2B ALK KLF4 TAMALIN TMEM63A HCN2 DGKI CCDC38 FBXL8 ST8SIA3 ZNF575 MCOLN2 STAT5A FGF10 DLX3 CLSTN2 SBSPON CDH8 FGF14 LRRN4 IGFBP5 ATP7B LETM1 PIK3R5 LEF1 HES7 CNTNAP5 YAF2 SIDT1 ZNF385B PITX3 SHROOM1 POU4F3 LIMS2 GLIS3 SLC30A3 SEMA4F FBP1 DKK1 GLP1R CD248 FOXD2 TMEM59L RUFY4 GREM1 CA4 ANKH BDNF NPAS1 REEP1 FAM163A SLC10A4 RASSF2 THEM6 S1PR5 DIRAS2 NKD1 COL2A1 DIO3 PAX3 RGS9BP GAD1 TAFA4 ELAPOR1 SLC6A3 CTDSPL CDX2 SOX8 CD1D RAB40B HRH3 PTGER2 GATA2 GSC ABCC3 NIBAN1 BMP1 CDKN1A POMC GDF6 ADCY5 DDIT4L KCNS2 PARD6G PER2 SLC9A3 SLIT1 DEGS2 WLS CLCF1 ADCY8 EPHA10 UCP1 LEPR KCNA3 B4GALNT3 KCNA7 HAS3 FOXQ1 DLGAP4 ELOVL3 IL7 EPHA8 PTH2R MIXL1 OTOP3 TBX4 NKAPL IL1RAP KCNK3 NXPH2 KL EPHA5 MIDEAS GP1BB F13A1 TUBA8 GPNMB MAPK11 TAC1 TAF8 HES4 CYGB NACC2 KCNA2 ACADL NKX3-1 PPP1R14C APC2 GFRA2 HOXB6 SFMBT2 EGR1 CRAT PRAC1 STXBP2 FGFRL1 ACTN2 PTPRN2 IGSF21 GFI1 GSX1 P4HA3 ATF3 GLDN GDA PRRX2 HPSE EPHB6 HPCAL4 HOXD13 VAMP5 PACSIN1 NEUROD1 TRIM47 PLCB1 PRKCB FRMPD1 BHLHE41 BHMT ANKRD34A FNDC5 RYR2 SIAH2 CHST3 STK32C FOXE3 RTN1 ZEB2 PTPN5 POLR3GL PLCXD3 HOXB4 RTL5 TP53BP1 TMEM88 SLC6A5 BMPER TMEM163 MCAM ANTXR1 SEMA6D CYP26A1 MDFI SLC35G1 CDX4 PHOX2A ABHD12B PURA B2M TMCC3 KCNAB3 TSPAN5 NDRG4 PRR15 PALM2AKAP2 IER5 OXT BMP8B C1QTNF2 LGALS3 ASCL2 FLNC NTRK2 GNAL HOXD10 SLCO5A1 RNF150 ASCL4 DES TGFB1 NR2F2 GSN ATP10A CFAP58 OTX2 COCH VWC2 LANCL3 KCNC4 KCNH2 PCDH10 DRD4 PCDH20 KCNK13 LHFPL6 DOK7 FGF3 NT5E ANKRD13A OSR1 EFNA1 ULBP1 RFX2 NGB POPDC1 MAPKAPK2 SLFN13 RNF157 IL17RB INSM1 CXCL12 AMER2 ASIC1 ZNF354B CCND2 KY MAN1A1 PRPH RASL10A RAMP2 ADAMTS5 KCNH5 CALCR NHS ACTA1 SNTB1 IL10RA PPT2 DLL4 GALNT14 HOXA2 PCDH8 TAL1 FOXA1 SIX2 DUSP15 PTPRU COL4A1 ESPN ZFHX3 SSTR2 DISP2 FHL2 DOC2A TFAP2C NFIL3 HOXD8 LMO2 CHRNA3 ADAM12 RSPO2 ARHGAP29 LRP1B PHOX2B RBP4 TMEM132D GAS2L2 HIVEP3 CYP24A1 CACNB3 TPPP3 TTBK1 DOK6 PKP1 C6orf118 ST8SIA6 KCNQ5 C1orf115 PLCD1 A4GALT VSTM4 GABRQ HAP1 ONECUT1 STOM FEV FOXD4L4 ISL1 NTN4 ERBB4 KCNJ6 GJA3 PLEKHO1 NHLRC1 CYP26C1 SORBS3 ALDH1A3 CAMK2D ITGA8 TEKTL1 DSCAM HOXC9 NXNL2 COL27A1 SSTR1 PIK3AP1 LHX1 CDK5R2 NKX2-5 TAFA3 HOXC11 KCTD1 MESP1 CD72 SLC46A2 RHBDL3 LGR5 LMOD1 EN1 HOXB9 IL20RA SLIT3 MACROH2A2 MYRIP NOXO1 HLF MYB PCDHAC1 AQP3 PTGER1 C1QL4 EFNB1 CRYL1 RAP1GAP GPC1 TRIM9 PPARG DPYSL5 KCTD8 FRZB PPP2R2B SLC4A4 SEPTIN3 TUBB6 MBP GATA6 SKAP1 VAV3 CSMD1 UNC5A FGF5 HBA1 KCNA1 PDZD8 FZD2 NCAM2 IRF5 SOX18 MAP6D1 COL9A2 TRPA1 MAFA ETS1 CER1 PTPA OTX1 KCNH4 EPO VIPR2 DPF3 NXPH4 AMIGO1 OLFM1 IRX4 SRD5A2 ADARB2 CFAP299 ALOXE3 SPINK2 EGR2 HSPA4L MPP3 AGAP2 PNMA2 PDE4DIP ALX4 CDH4 SPOCK1 ARHGEF25 PDGFB PRUNE2 EFNA2 BARHL2 GJB6 CNNM1 SMOC2 GRIN2C TMEM151A CREG2 FLT3 FGF9 SVEP1 IRX3 CCBE1 OXGR1 POU3F4 TMEM132E RASGEF1B LHX9 PRDM8 VPS37B CDC14B CDCP1 CMTM8 BTN1A1 MNX1 NKD2 ST8SIA4 SCN1B LPL PLLP LBX1 MAFB JAKMIP1 RAB15 NR4A3 KCNA4 COL14A1 PCDHAC2 ADGRA2 KCNK6 SIX6 OVOL1 ADAMTS15 RASGRP1 RALB CAMK2B MGARP CRIM1 ETV5 OVOL2 LHX5 SUSD4 HOMER2 RGMB ITPKA NKX2-1 HS6ST2 GUCY2D GPR150 LAMP5 KDELR3 CD34 CXCR4 NAV1 SLC16A11 TGFB3 SOCS3 KIRREL3 SLC30A2 ABCB9 PCDHGB6 ULK2 NSG1 TIMP3 NAV2 ADRA2C CHST7 DLL1 VPS16 NKX3-2 TCAP ANKRD53 GLS2 SLC16A2 MT1H NXPH3 PAX7 PODN FFAR4 CDH6 NPR3 ALOX12 CSF1 LRRC71 POU4F2 GPR39 CGREF1 BBS5 KLHL1 GRIN2B HS3ST3A1 FAM43B GNA14 SLC1A1 FRMD3 OTOP2 ESAM ZFYVE28 WNT5A FOSL1 SCP2 SPSB4 LRRC4 NBL1 CALB2 GRK5 PPP1R16B EVI5L CHODL ADCY1 RAX CHL1 ZMYND15 GFRA1 PROK2 IRF8 HOXB2 PAX2 CPNE5 SMARCD3 BRSK2 WNT9B CHRM2 GDPD5 SLC24A4 CLIC5 OSR2 CYP2U1 PROX1 MFSD1 KCNK10 CHST2 NALCN CASKIN1 KCNQ4 ADCY4 CDC20B HS3ST2 TPPP BARX2 STXBP6 MAP2K3 SLC40A1 ULBP3 SLC49A3 SALL3 HS3ST3B1 CALY SATB2 G0S2 SLC66A2 PKDREJ TMEM44 BMI1 PRR16 COL23A1 EFNA3 FLT1 DLX1 C1QL1 LBH HPGD IRX6 DOK4 IKZF3 CD70 EPHA4 DNER MLXIPL PDE1C THBS4 VAX1 SFRP5 CACNA1G CKB KLF14 DUOXA1 CLIP4 ZFPM2 BMP4 RTN4RL1 RFX6 HOXC10 NKX6-2 RIPOR2 LMO1 ST6GAL2 HLA-G HOXD4 PGR MYO10 CSPG5 CNTLN CACNA1E EPHA7 ALOX15B GADD45G GPR153 COL5A3 EN2 ST3GAL5 PPM1M MEDAG INKA2 ATP1A3 PLPPR4 RUNX1 DLX2 HTR7 MT1E MARCHF4 ADAMTS2 PHLDB2 ST3GAL1 TMEM130 CCDC185 ZNF703 KCNJ3 EGFLAM MATK PTX3 ABCC8 ADAMTS18 TFAP2B SLC30A4 ZIC4 ST8SIA5 TMEM106C ZHX2 NEUROG1 FAS FOXO3 ANGPTL4 CCN1 DNM3 B3GAT2 FSTL4 CELF6 NPTXR SACK1F DRD2 ELOVL2 GAL NPPC TLX1 SLC2A13 MLLT3 FOXE1 COMP LTBP2 BNC1 ADCYAP1 CXXC5 KCNQ2 HSF4 EMILIN3 PRICKLE1 TMEM229B LAD1 PM20D2 ASTN2 SLC35F3 FOXC1 SCIN HS3ST6 EDN3 CBX4 PHYHIPL ADRB1 WNT3A CPXM1 MBNL2 STEAP3 EPHB3 SPTBN4 GFPT2 PHOSPHO1 MFSD2A RAB11FIP4 FIGLA KREMEN1 SLC35D3 MAN1C1 ESR1 STAT1 SH3GL2 CASP7 CD44 TBX5 ZNF287 AREG LHX3 GIPR NPNT HOXC6 ACVRL1 PCDH11Y KLF16 IER5L PLEKHH3 DDX25 IRX1 RASEF CRTAC1 ARHGAP20 CH25H GABRA5 CUX1 NPBWR1 ALX3 SOX9 CPZ TIFA ACSS1 DLX5 MDGA2 FOSL2 EOMES FOXP4 AIFM3 MSC SLC38A3 FERD3L SCRT1 SP5 KCNIP4 GFRA4 SLC6A11 CD302 APBB1IP DRAM1 LUZP2 CSK IGFBP1 TMEM171 CELF4 SCARF2 CPNE2 FGF8 CD83 TSLP PTPN18 EPN3 CA10 NFATC2 MT1M NR2E1 FAM43A RGS16 EGR4 DKK2 PRLHR CYP7B1 CNKSR3 MXD4 PYGO1 HERC3 MAP6 NEFH CCDC3 ALOX15 LRFN2 ZAR1 PCSK2 PPP1R1B FMNL1 NGF TBC1D1 LHX4 P2RX5 PMP22 ZFYVE27 ADSS1 STK32B MARCHF1 DUOX1 CDKN2C ALOX5 BACH2 HNF1B GPR27 AFF2 FHOD3 GLRA1 PLXDC1 CDH13 ADAP2 ZFHX4 ANKMY1 LHFPL3 NOL4 PYY DBNDD2 PRDM13 GPR101 VSX2 PAQR4 GUCY1B1 AATF VDR KCNK2 IL36R SMUG1 NRP1 PLEC TRIM44 HCRT LOXL3 NXPH1 CDH2 TMEM54 GPR26 BCORL1 EGFR FA2H RAI1 ADAM15 DDN PYDC1 KCNG3 NTRK1 CFAP184 CLEC11A GPR6 GPR12 GRIA2 PKNOX2 RET VASH1 TNFAIP2 EMILIN2 ACER2 COL13A1 GNAO1 HOXC8 SEC14L2 SFRP4 TCF21 HOXD11 SRF SLITRK5 KCNF1 PTGR3 POU2F3 INHBB CIDEA BCAN MSX2 MLLT6 PNPO SHC4 C1QL2 EMX2 DOK1 ADRA1A SIM1 RAB31 HPCAL1 RASL11A KCNJ5 KCNAB1 FAM89A SHE EMX1 SYNM HEY1 KLF1 SLC6A1 SNAP91 CAMK2N1 CHD3 MSRB3 IHH DLX4 NRGN PAQR9 OSBPL5 BAALC CDX1 ENTPD2 SLITRK1 CCKBR FAM53B PHLDA2 MMP11 FZD10 ABHD1 MFAP3L OLIG2 HOXA1 OAF TMEM121 PTGER3 RCAN1 RRAGD KCND3 GP5 CNPPD1 SLC37A2 CASP2 TRIM7 ABLIM3 MOGAT1 PRMT8 COL24A1 CTSZ AGTR1 PLXNA2 VWA2 GNG12 RNF152 DCHS2 SLC30A10 SOX14 LYL1 TMEM139 ABCB4 DCHS1 OSBPL6 HOXB1 TBX20 SARM1 SETD7 RGS22 SYT13 NES PDE11A PTPRS TMEM45B HCRTR1 HPSE2 HTR6 CNTN4 KCNJ10 CAV1 MOCOS RUBCNL SELENOM KCNG1 ELAVL3 CEBPA TNFRSF13C GABRA2 MAPT CACNA1B LRRK1 RBM24 CALCA ASIC3 IL6R GAS6 GABRB2 DBX1 MYOD1 ADGRG6 VIPR1 SLC9A5 ABLIM2 SLC12A5 PVALB RXFP3 LIX1L PTPRE PDZRN3 PSMB9 GRB10 RCSD1 FERMT1 CDH11 TACR1 INSM2 HELT BCL2L11 RAPGEF4 CCDC177 SFRP2 VGF GLIPR2 PSD2 ICAM4 GALR2 RGCC HSPA6 DUOXA2 CRABP2 TBX2 GRIK3 TBX15 MGLL CRYBA2 AVPR1B CXCL16 TULP1 RGS10 EEF1A2 CREG1 CAMK1D MYF6 SLFN11 SPMIP6 KLHL22 GJB2 KREMEN2 SHISA2 AMOTL1 ACSL1 BRINP2 GPC5 GALNT18 HOXA11 GATA5 FAAH NR2F1 SORCS3 GCLC HOXA5 PANX2 ALCAM TFAP2D NOTUM CDH7 CRTC3 SNAI2 NENF LIPG SLC18A3 RFX4 INA FBXO32 OLIG3 GCH1 CACNA1C DRD5 EDNRA HR HOXA13 TCHP BCR LGI3 PPFIA2 ZNF232 ZEB1 BSND GREB1L SLC22A3 GATM COL19A1 CHN2 NOS1 NKX6-1 CLEC4G SLC17A7 ELAVL2 GGN TSHZ3 GSC2 SLC1A2 SLC18A2 LMX1B GCC1 TMOD2 FNDC4 ADAMTS17 ADAMTSL3 PAK5 WNT16 METRNL KCNJ11 PSMB8 PCDHGA11 CDKN2B FOXD1 FAM78A MICA CACNA2D3 SORCS1 HS3ST1 MAP3K5 SYT6 PCDHGC5 TGFA HES2 TACSTD2 SMOX ARRB1 KCNK12 WT1 TMPRSS2 CDC37 SLC22A4 NPR1 FAM110A CLDN11 PTPRB VSIG2 UCN PAX8 ROR2 THBD WNT10B SYT12 KCNS3 JPH4 PCDHGC3 SNCB DGKG CTHRC1 KANK3 GPR50 GRIN2A NKX2-2 ADRB2 ZFPM1 COX4I2 PHACTR3 OSBP2 TLX2 TLL1 C1QTNF5 GALNT12 HTRA3 C2CD2 POU3F3 CACNG4 PROKR2 COLEC12 NDNF SIX3 MATN2 FBXO2 BARX1 TRADD SLC32A1 CNTFR GRID1 KCNV1 PLXND1 CPLX2 FZD1 HIC1 NRROS SP8 PAPLN TWIST1 SHF COL4A3 HOXC4 WNT2 NEBL SOX1 TBC1D9 SMARCA2 HHAT ATOH8 WNT10A HRK DAAM2 ADA IL27RA POMGNT2 BCOR KCNJ4 FBXL16 PRRX1 RASA3 KRT7 ABTB3 FBLN5 ZKSCAN8 CCK SIRPA ZNF800 DUSP2 SYT2 CDKN1C GRIN1 AK5 CRHBP CABP7 ZBTB16 SCD5 STUM RUNDC3B ROBO2 PDE1B SCTR GPR139 HOXA6 C10orf88 PRKD1 TFAP2A CYP27B1 TMEM108 SHISA4 GABBR2 FBN1 VSIR EYA2 LBX2 NRIP3 SMIM43 ANP32B CERKL GDF10 LEFTY1 RGMA DCBLD1 NR3C2 NMU C14orf132 GSX2 RUSC1 RASD1 ITGB3 SEZ6 SCN8A FOXJ1 GNG8 NAGS PHF19 BCL2 SOWAHB CARD10 MCTP1 PAX5 PPP1R3D DLL3 PNMT SCUBE1 SYT7 ADRA2A CCDC87 MELTF PCDHGB7 MLF1 TMEM38B LOXL4 CLVS2 ARHGEF26 MEIS1 RASAL1 HES6 NCS1 CDHR1 TRPC6 GCM2 PPM1L CSMD3 CFTR ETV7 NPY TUBA4A EPAS1 SGPP2 MACROH2A1 CLEC14A ADM BARHL1 HOXB7 MALL ABCG4 ZHX1 HECW2 ADCY9 CTNND2 LAMB1 IGF2 SLC1A4 WNT6 TM6SF1 TMEM121B TTLL7 LHX2 NFIC RORB EIF4E3 SLC26A4 SNCA MCUB TRIM67 EFNA5 ETNK2 SLITRK3 COLGALT2 FOXA2 PITX2 PRRT1 SLC22A17 IGFBP6 CYP27A1 AEBP1 LRFN5 AVPR1A WIF1 GDNF SLC7A10 PDE8B GSDME FNDC1 LRRK2 UGT3A1 CRYM CPXM2 FGF12 RIPK4 KISS1R HTRA1 FAM78B RAMP1 ASCL1 HSPB6 AQP5 CCNA1 OTOP1 AR KLHL14 PRSS12 HHIP RTN4R ULBP2 PFKFB3 DUSP4 RSPO1 TP73 ACVR1B NRP2 LTB ADAMTS20 STX1A SLCO2A1 ICAM5 CBLN2 ESYT3 CLDN5 ADRA1D ATOH1 NTN3 BMP3 EPHB1 CTDSP1 RGS6 TNFRSF19 CORO6 KCNQ1 MN1 GABRB1 SRRM4 ENTPD3 BAIAP2 AMPH SPAG6 ZDHHC14 TNK1 SCN5A SLC34A2 RAB3IP HTR1E PDGFRA SDC3 ILDR2 DAB1 RRAD CBLN4 LRRN2 GFRA3 CELSR1 COMMD3 DPP4 PLPP4 SCNN1G OLFML2B SLC6A20 MT1G LHX8 POU4F1 WNK4 AHNAK ME3 WNT11 AMIGO2 NKX2-8 OPRD1 ANKRD13B PLXNC1 ZIC1 CUEDC2 GPR149 IRX5 RAB3IL1 CACNA1D NIN NTN1 OLIG1 AMDHD1 RPS6KL1 ECEL1 TNFSF9 SLITRK4 HOXD1 SLC6A7 CLSTN1 GRM3 HOXC5 PPFIA3 ELMOD1 HOXB3 HTR2C LTBP3 PTPRT ISL2 BMPR1B NRG3 NID2 NFATC1 PDE10A RBFOX1 FOXL2 SNCAIP AUTS2 LOX RPRM SMOC1 PCDHGC4 MDGA1 HENMT1 SOWAHA HBA2 DDAH1 COL4A2 TMEM178A EBF2 PLAGL1 LMX1A PCDHB1 PCDH17 NFIX OSMR VGLL2 EVA1C PROM1 JPH3 ACTL6B ISLR2 USH1G CERCAM LRATD1 NEUROD2 SPMIP4 GRM2 SLC6A2 QRFPR KCNK4 DRD1 PLAU GPR135 PAX1 BATF3 PLD5 ITPKB RNF130 ARID3C EFEMP2 F3 ERICH5 BMP6 HOXD9 DAPK2 ZIC2 LRRC73 DLK1 NPAS4 ABCC4 CBX8 CAMK4 DGAT2 FAM217B CORIN PDLIM2 SYT10 ATP1B2 VAX2 C3orf18 NOG HTR1A ACTC1 WNT3 TMEM243 TNFRSF1B ADAM11 CEMIP VIM CACNB4 OTP MKX ITGA11 WNT7A C1QTNF4 EVX1 SLC7A4 INSRR SFRP1 COL12A1 DIPK1C KCTD12 KCNK17 TLX3 PARP12 MT3 APBA1 QPCT PAX9 CAST BOC LTBR FOXC2 WNK2 ADGRD2 RASSF5 DUOX2 MARCHF3 DGKZ FIBCD1 CHST11 PTPRG FOXF2 BMP7 ARVCF NPAS2 SPDYA VSX1 ADAMTSL5 LRP2 SERTAD4 RAB37 CHRDL2 MSX1 HOXA10 SLC16A8 BCL6B LGI2 MAB21L2 ARF5 RTN4RL2 SPON1 MYOCD ABCA3 ADARB1 GALNT16 HSD11B2 SLC6A17 FLI1 CNNM4 ADORA2B COX6A2 SMPD3 ST8SIA2 SOX3 ST14 PAG1 STXBP1 NFIA FOXD4L1 RAB6B C9orf50 GRIN3A CITED1 OSBPL3 RING1 PGF NMBR CNIH3 MLNR HOXA9 GPRIN1 TFAP2E PCDHGB4 WDR86 SPHK1 MT1A WNT9A IRAK3 CES2 COXFA4L2 CILP2 TSPAN2 CAV2 ASPHD2 SEPTIN5 ISM2 SEMA7A CPEB1 SOX7 ENC1 P2RX2 RSPO3 KCNH7 ZNF503 ROBO3 NPY1R DMTN PENK TBX1 PTHLH PRKCE CHRD PPARA PLCG2 SLC22A23 ARHGAP6 HRH2 STMN2 HBQ1 ATRN FUT4 MAPK12 MEIS2 ACAT1 IRX2 TAFA2 GMPPA GATA3 TNFRSF8 LYSMD2 EML5 DPP6 TNFRSF11A SOX17 LRAT SPOCK3 DMRT1 SIX1 CDC42EP1 EFNB2 INKA1 RXRG OXTR HEYL NKX2-3 FGFR3 SOAT1 CDKN2A ASIC4 GPR62 SCUBE3 ACVR1C LAMA3 ADAM19 PDE8A HUNK NPY5R GAL3ST4 RASGRF1 GJC1 FAM120B ITGA4 MLPH MAPK8IP2 CDH23 RBP7 BMP8A ABO SHOX2 FJX1 CPD TESC PTH1R FOXF1 IL12RB2 RELN ADGRB2 GRIK1 ARID5A RBP1 HAND1 LYPD3 PCDH7 TBR1 DGKD GPR37 IRS1 PLCE1 GRM7 TGFBR3 POU3F2 NR4A2 MAP3K8 APCDD1L EYA4 DCLK1 KCNQ3 GIPC3 GRIK2 COL25A1 PRKCH HOXA7 EBF3 TANC1 NPAS3 P2RY1 KCNA5 CIAO2B NPHS2 KLF15 PCGF5 NRXN2 PITX1 HS6ST3 MMD2 IL17RA ADRA1B PRDM12 GBX2 HTR4 GPX7 SORCS2 GABRG3 AFF3 PTGS1 AMN TRHDE SYCP2 DMRT3 SLC6A4 KCNC1 REM1 PDE4A CHRNA4 MARCHF9 ROPN1 FBN2 PRKG1 PLAAT1 PRSS23 ZNF436 BRINP3 CYP26B1 LIN9 SPOCK2 DTX1 HOXB5 SNX19 LRRC7 CRACR2B SSTR4 PCDH1 TRIM17 CCR10 RIMS4 KIF12 KCNN3 CD38 IGFBPL1 HID1 PIGP CBLN1 IGFBP3 HCN4 ELOVL7 PPP2R2C FAM167A FADS6 NEUROG2 HTR1B BHLHE22 WNT1 CRMP1 KCNA6 SAMD14 PCGF1 DCC KANK4 GRP LY6H GAD2 HOXC13 FAM81A MAGI2 SHH ARHGAP10 BMP2 TSPAN15 CHAT DMRT2 P4HA2 DACH1 FOXN4 SHD RIPPLY3 SYT15 FZD8 SCN4B LAG3 GHSR GRM1 HAND2 IGFBP7 PADI2 NECAB1 TBXT SLC9A2 ZNF343 NTSR2 COL5A1 ABTB2 TRIM36 MEGF11 STAC2 CYFIP1 BSN PIGZ BDKRB2 DSCAML1 PAPPA UPB1 TANGO2 SLC24A3 DSC3 CELSR2 SPRN ST8SIA1 TLL2 DLK2 TTPA TSPAN33 NR5A1 SLC27A2 ADGRB1 SPON2 RASGRF2 FOXD4 BIK LRP4 LGR6 SLC60A1 PTPRM GFOD1 MEOX2 CACNA2D2 LHX6 PROKR1 SHC3 HHEX HOXA4 TNXB FLRT2 CNTNAP1 GATA4 ST6GALNAC2 B4GALNT2 ONECUT2 DPP10 TAP1 PGM5 GPR88 FOXP2 FOXL1 TUB SSBP4 SCUBE2 GSTM3 SEMA3F NRG2 MYCL ZNF324B PDE4B SLC5A5 ACHE UNC5C CD82 SLC7A14 PTGER4 PCSK9 MMP28 SLC8A3 PHLDB1 FARP1 TBX21 TRH NOL3 MMP2 C1QL3 CRHR2
Column: mmc3.xls-His_fucci-Unnamed_0
Caption: (ChIP-seq) analysis of H3K4me3 and H3K27me3 on Fucci hESC cell-cycle fractions (Tables S1 and **S2**)  Table S2. ChIP-Seq Analysis for H3K4me3 and H3K27me3 on Bivalent Domains in Fucci Cell-Cycle Fractions, Related to Figure 1

Paper: PMC4618451
